Gene lists read by software from the paper's tables and supplementary files (Rummagene). Names were converted to human gene symbols, whatever the organism studied; row order is not kept.

Genes (29): DYRK1A, AURKA, DAPK1, AKT2, PAK1, PRKG1, PAK4, CAMK1G, CDC42BPA, PAK6, MAPKAPK5, MYLK2, MYLK4, AKT3, CAMK4, CDC42BPB, RAF1, PAK3, RPS6KA5, CAMK1D, PRKACA, PRKG2, SGK1, AKT1, PAK5, RPS6KA4, CHEK2, PAK2, RPS6KA2
Column: mmc2.pdf-0-Unnamed_1

Paper: PMC12311537
